Paper: PMC10904282
Source: Rummagene, which extracts columns of genes from supplementary tables. Genes are given as human symbols even where the study used another organism, and not in the table's order.

Column: mmc1.pdf-5-Cancer_Type
Genes (45): IFNA5, IFNW1, IFNA17, IFNA8, IFNGR2, IFNA13, JAK2, IL10RB, IFNA10, TLR9, IFNLR1, STAT1, STAT2, TLR3, IFNK, IRF3, IFNE, IRF5, TYK2, IFNL4, IFNA16, IFNAR1, IFNG, PIK3R1, TLR7, IFNL2, IRF9, IFNA14, IFNA4, IFNA1, IFNL1, PIK3CA, IFNL3, IFNA21, IFNA6, TLR8, IFNAR2, IRF7, STAT5A, IFNB1, JAK1, IFNA7, PRKCA, IFNGR1, IFNA2
